Paper: PMC4406733
Gene lists read by software from the paper's tables and supplementary files (Rummagene). Names were converted to human gene symbols, whatever the organism studied; row order is not kept.

Column: pone.0123596.s002.doc-0-Gene_name
Caption: cycle to monitor the amount of PCR product. The Primer sequences are shown in **S2 Table**  The qPCR primers used for verification of the differentially expressed genes of the AA broiler hepatic tissues.(DOC)  Click here for additional data file
Genes (7): GLB1, JCHAIN, MAP2K6, FTH1, MCMBP, C6, FADS1

Column: pone.0123596.pdf-2-FADS1
Genes (10): TBXAS1, MCMBP, JCHAIN, RBKS, ADRM1, M6PR, NOP58, C6, DDO, CYFIP2

Column: pone.0123596.pdf-3-FTH1
Genes (7): MAN2B2, GLB1, AGT, TPP1, SFXN2, CA4, MAP2K6
